Paper: PMC6167446
Source: Rummagene, which extracts columns of genes from supplementary tables. Genes are given as human symbols even where the study used another organism, and not in the table's order.

Column: fimmu-09-02201.nxml--Inflammable
Caption: signals, but excessive activation of inflammasomes promotes the pathogenesis of various liver diseases (Table **1**)  Roles of inflammasomes in the liver diseasesNLRP1NLRP3NLRC4NLRP6NLRP12AIM2
Genes (6): AIM2 NLRC4 NLRP1 NLRP12 NLRP3 NLRP6
